Paper: PMC11503831
Source: Rummagene, which extracts columns of genes from supplementary tables. Genes are given as human symbols even where the study used another organism, and not in the table's order.

Column: animals-14-02995.nxml-Table_1-Candidate_Gene
Genes (34): PTPRA CDH22 KANK3 LRP4 SOX5 SLC7A8 KIFC3 ROBO2 PLEKHA2 HARBI1 HSPA9 ZNF436 PRKN GPSM2 MTIF3 GDAP1L1 BCAS3 TRAP1 PDE8A BCR GLIS1 PIEZO2 MRPL22 SORCS2 IKZF2 RPAP1 STK17A PLXNA1 NR3C2 C5orf22 SPTBN4 TMEM161A SLC38A10 CNIH3
